Source: Rummagene, which extracts columns of genes from supplementary tables. Genes are given as human symbols even where the study used another organism, and not in the table's order.

Genes (13): ARF3, BAIAP2, CALB1, CPM, FRK, GPRC5A, HEBP2, HRAS, RAB7A, SNAP23, SPAG1, STK24, VAT1
Column: mmc1.xlsx-sTable_7-Sup_Table_7_PD-biomarker_proteins
Caption: Supplementary tables

Paper: PMC6642358
